Gene lists read by software from the paper's tables and supplementary files (Rummagene). Names were converted to human gene symbols, whatever the organism studied; row order is not kept.

Genes (189): AFF1, AHR, APOBEC3G, ARID5B, ARNT, ARRB1, BATF, BCL11B, BCL3, BHLHE40, BTLA, CBX7, CCR4, CCR6, CD200R1, CD226, CD27, CD274, CD38, CD5, CD69, CDC73, CDKN1B, CEACAM1, CHD4, CREBBP, CREM, CRY1, CXCL10, DBP, DDIT3, DDIT4, DPP4, DRAP1, EHMT2, EIF2AK2, ELF1, ELF4, ERCC6, ETS2, ETV6, FLI1, FOSL2, FOXN3, FOXP1, FURIN, GATAD1, GFI1, GTF3C5, HAVCR1, HAVCR2, HDAC4, HERC5, HIF1A, HIVEP1, HMGB2, ID2, ID3, IFI44, IFI44L, IFI6, IFIT1, IFIT3, IFITM1, IFNGR1, IGF1R, IKZF2, IL10, IL23A, IL27RA, IL2RA, IL6ST, INSR, INTS12, IRF1, IRF2, IRF4, IRF7, IRF9, ISG15, ITGB2, KDM5B, KLF13, KLF3, KLF5, KLF6, KLF7, KLRG1, LAG3, LAIR1, LMNB1, LTB, MAF, MAPK3, MAZ, MCM3, ME3, MIER1, MORC2, MX1, MXD1, MXD3, MXD4, MXI1, MYB, MYC, MZF1, NAB2, NANOG, NBN, NCOA2, NCOA3, NFIA, NFIL3, NFKBIZ, NKX3-1, NOTCH1, NR3C1, NR4A2, OAS1, OAS2, OSM, PBX3, PBX4, PBXIP1, PER1, PHF2, PLAG1, PML, POU2F2, PRDM1, PRDM4, PTGER2, RARG, REL, RSAD2, RUNX2, SGK1, SIPA1, SKI, SKP2, SLAMF6, SMAD3, SOX4, SP140, STAT1, STAT2, STAT3, STAT4, STAT5A, TAF9B, TCF7, TET1, TET3, TGFBR1, TLR1, TNFRSF1A, TNFRSF9, TOP2B, TP53, TRIM22, TRIM25, TRIP13, TSC22D3, UBTF, VDR, VSIR, WDHD1, XAF1, XBP1, XRN2, ZBTB18, ZFP36, ZFP36L2, ZNF101, ZNF175, ZNF19, ZNF217, ZNF318, ZNF395, ZNF547, ZNF549, ZNF563, ZNF589, ZNF614, ZNF711, ZNF8, ZSCAN22, ZXDC
Column: NIHMS1777806-supplement-Source_Data_Fig__2.xlsx-Figure_2c-Figure_2c

Genes (151): AFF1, AHR, AREG, ARID5B, ARRB1, BATF, BCL11B, BCL3, BCL6, BHLHE40, BTLA, CAT, CBX7, CCL4, CCND2, CD200R1, CD27, CD28, CD38, CD5, CD69, CDC73, CDKN1B, CHD7, CTLA4, CXCR3, DBP, DDIT4, DDX21, DPP4, DRAP1, EBNA1BP2, EIF2AK2, ELF4, ELK4, ENTPD1, ERCC6, ETS2, ETV6, FLI1, FURIN, GFI1, HAVCR2, HERC5, HIF1A, HIVEP1, HMGB2, HMGN3, ICOS, ID2, ID3, IFI44, IFI44L, IFI6, IFIT1, IFIT3, IFITM1, IFNG, IKZF1, IL23A, IL27RA, IL2RB, IL6ST, IRF1, IRF2, IRF4, IRF7, IRF9, ISG15, ITGB2, KLF10, KLF11, KLF13, KLF3, KLF7, KLRG1, LAG3, LAIR1, LMNB2, LTB, MAFF, MIER1, MLLT1, MX1, MYB, MYC, NCOA3, NFE2L2, NFIL3, NFKBIZ, NKX3-1, NME2, NOTCH1, NR4A2, OAS1, OAS2, PALB2, PBX4, PBXIP1, PHF21A, PLAG1, PML, POU2F2, PTGER4, RARA, RARG, RBL2, RSAD2, S1PR1, SGK1, SIPA1, SLAMF6, SP140, SS18, STAT1, STAT2, STAT3, STAT4, TCF7, TET1, TFCP2, TGFBR1, TNF, TNFRSF1A, TOP1, TOP2B, TRIM22, TRIM24, TRIM25, TSC22D3, TSHZ1, UBTF, VSIR, XAF1, XBP1, XRN2, ZBTB1, ZBTB18, ZBTB25, ZBTB40, ZBTB6, ZFP36L2, ZNF217, ZNF223, ZNF30, ZNF318, ZNF449, ZNF563, ZNF664, ZNF792, ZSCAN16
Column: NIHMS1777806-supplement-Source_Data_Fig__2.xlsx-Figure_2c-Unnamed_10

Genes (1740): A1BG, AACS, AAK1, ABCA1, ABCA5, ABCC1, ABCC4, ABHD14A, ABHD15, ABHD17B, ABHD4, ABRAXAS1, ACO1, ACOT4, ACOT7, ACOT9, ACSL1, ACSL5, ACSS1, ACSS2, ACTN1, ACTR3, ACTRT3, ADAM19, ADAM22, ADAR, ADARB1, ADD2, ADORA2A, ADTRP, AEN, AFF1, AFF3, AFG2A, AGAP2, AGO4, AHCYL2, AHI1, AHNAK, AHR, AK9, AKR1C3, AKTIP, ALDH3A2, ALDOC, ALPK1, ALS2, AMPD2, AMY2B, ANKFY1, ANKH, ANKMY2, ANKRD13D, ANKRD28, ANKRD39, ANKZF1, ANTXR2, ANXA1, ANXA2, ANXA2R, AOAH, AOPEP, AP1AR, APBB1, APBB1IP, APOBEC3G, APOL1, APOL2, APOL3, APOL4, APOL6, APOO, AQP3, ARAP2, ARG2, ARHGAP11A, ARHGAP12, ARHGAP21, ARHGAP25, ARHGDIB, ARHGEF11, ARHGEF18, ARHGEF3, ARHGEF39, ARHGEF6, ARHGEF7, ARID5A, ARID5B, ARK2N, ARL3, ARL5B, ARL6IP5, ARNT, ARRB1, ARRDC2, ARRDC3, ASCC3, ASPHD2, ASRGL1, ASXL2, ATG14, ATG9A, ATG9B, ATM, ATP10A, ATP2A3, ATP2B4, ATP6V0E2, ATP9B, ATXN1, ATXN7, ATXN7L1, AXIN2, AXL, AZI2, B3GALNT1, B3GNT2, B4GALT4, BAD, BAG1, BAK1, BAMBI, BATF, BAZ1A, BBS12, BCAS4, BCL11B, BCL2, BCL2L1, BCL2L11, BCL2L14, BCL3, BCL9L, BCR, BEX3, BHLHE40, BID, BIRC3, BLMH, BLVRA, BLZF1, BMERB1, BNIP3, BPGM, BPNT1, BRCA2, BRI3, BRIP1, BRMS1L, BST2, BTG1, BTLA, BUB1, C12orf75, C16orf54, C17orf67, C1GALT1, C1orf162, C2orf68, C3AR1, C4BPB, C4orf33, C4orf46, C5orf34, CA2, CA5B, CA6, CALCOCO2, CALHM2, CALM1, CALM3, CAPG, CAPN1, CAPN2, CARD11, CARD16, CARD19, CARHSP1, CASP1, CASP10, CASP3, CASP4, CASP6, CASP7, CAST, CASTOR1, CBL, CBR3, CBX4, CBX7, CCDC107, CCDC112, CCDC134, CCDC167, CCDC191, CCDC28B, CCDC50, CCDC57, CCDC77, CCDC85B, CCDC88C, CCL22, CCM2, CCND3, CCNE2, CCNG2, CCNI, CCNI2, CCNL1, CCR4, CCR6, CCR7, CCZ1, CD109, CD164, CD200R1, CD226, CD27, CD274, CD2AP, CD38, CD3D, CD3G, CD4, CD47, CD48, CD5, CD52, CD58, CD68, CD69, CD7, CD74, CD79B, CD82, CD83, CD84, CD9, CDC14B, CDC25B, CDC7, CDC73, CDCA7L, CDCP1, CDK2AP2, CDK5R1, CDKL1, CDKN1A, CDKN1B, CDKN2D, CEACAM1, CENPK, CEP15, CEP170, CEP19, CEP250, CEP68, CEP70, CEP97, CERK, CFAP44, CFL2, CFLAR, CGAS, CHD4, CHEK1, CHI3L2, CHKA, CHML, CHMP4B, CHMP5, CHMP7, CHRM3, CHST11, CHST12, CHST2, CHST5, CHSY1, CHURC1-FNTB, CIART, CIB2, CIBAR1, CILK1, CIMAP1B, CIMAP3, CISD3, CISH, CKAP4, CKLF, CLDND1, CLEC11A, CLEC2B, CLIC1, CLMB, CLPP, CLSPN, CLU, CMPK2, CMTM6, CMTM8, CMTR1, CNDP2, CNN2, CNN3, CNP, CNPY4, COPZ2, CORO1B, COTL1, COX15, CPEB4, CPPED1, CPT1B, CREBBP, CREBRF, CREM, CRIP1, CRTAM, CRY1, CRYZ, CSE1L, CSF1, CSGALNACT1, CSRNP1, CSTF2T, CTBS, CTC1, CTDSP1, CTDSP2, CTNNAL1, CTPS1, CTSA, CTSD, CTSF, CTSL, CTSO, CTSS, CXCL10, CYB5R5, CYBC1, CYLD, CYP2J2, CYREN, CYSLTR1, CYSLTR2, CYTH4, CYTIP, DAGLB, DAPP1, DBNDD2, DBP, DCAF4, DCK, DCLRE1C, DDAH2, DDIT3, DDIT4, DDX39B, DDX3X, DDX60, DDX60L, DEGS1, DENND11, DEPDC7, DERL1, DEXI, DGCR6, DGKH, DGKZ, DGLUCY, DHRS1, DHRS13, DHRS3, DHRS4L2, DHX57, DHX58, DIP2A, DISC1, DMXL2, DNA2, DNAJA1, DNAJB2, DNAJB5, DNAJC1, DNAJC18, DNASE1L1, DNPEP, DNPH1, DNTT, DOCK10, DOCK11, DOCK3, DOK2, DPAGT1, DPEP2, DPH1, DPM2, DPP4, DPYD, DPYSL2, DRAP1, DRC4, DTNBP1, DTX3L, DUSP1, DUSP10, DUSP2, DUSP22, DUSP5, DUSP7, DYNLT1, DZIP3, ECE1, ECRG4, EDAR, EEIG1, EFCAB7, EFNA1, EFR3A, EHD1, EHD4, EHMT2, EID3, EIF2AK2, EIF2AK3, EIF2S2, ELAPOR1, ELF1, ELF4, ELMO2, ELOVL5, EMILIN2, EMP3, ENDOD1, ENPP2, ENSA, ENTPD5, EPB41, EPB41L5, EPHA1, EPHB6, EPHX2, EPSTI1, ERAP2, ERCC6, ERGIC1, ERMP1, ERN1, ESYT1, ETHE1, ETS2, ETV6, EVI2A, EVI2B, EXOC3, EXOC6, F2RL1, F5, FAHD2B, FAM110A, FAM13A, FAM13B, FAM169A, FAM184A, FAM193B, FAM217B, FAM241A, FAM89A, FAM8A1, FANCL, FAR1, FAR2, FARSB, FAS, FBP1, FBXL16, FBXO15, FBXO30, FBXO32, FBXO34, FBXO6, FBXW8, FCGRT, FCHSD2, FEM1A, FEM1C, FERRY3, FHL1, FHL2, FHOD1, FIGNL1, FKBP11, FKBP5, FLI1, FLII, FLNA, FLNB, FLOT1, FLOT2, FLT1, FLT3LG, FMNL1, FMNL3, FMR1, FNBP1, FNDC3A, FOSL2, FOXN3, FOXP1, FRAT2, FRMD3, FRMD4B, FRMD6, FRY, FTH1, FTL, FTO, FURIN, FXYD5, FXYD7, FYN, FYTTD1, GABARAP, GABBR1, GADD45A, GADD45B, GADD45G, GAL3ST4, GALM, GALNT10, GALNT2, GALNT3, GARRE1, GATAD1, GBP1, GBP2, GBP3, GBP4, GBP5, GCA, GCH1, GCHFR, GCNT1, GCNT2, GCNT4, GEN1, GFI1, GIMAP1, GIMAP4, GJB6, GLCCI1, GLCE, GLIPR1, GLIPR2, GLMP, GLRX, GMNN, GMPR, GNAI1, GNB4, GNB5, GNG10, GNG4, GNG8, GNGT2, GNPTAB, GOLGA8S, GORASP1, GPATCH11, GPBP1, GPR132, GPR137B, GPR146, GPR155, GPR160, GPR171, GPR174, GPR18, GPR180, GPR19, GPRIN3, GPX4, GRAMD1A, GRAMD2B, GRK3, GRN, GRPEL2, GSAP, GSDMD, GSTT1, GTF3C5, GTPBP1, GZMA, GZMB, GZMK, H1-2, H1-3, H1-4, H2AC18, H2AC19, H2AJ, H3-5, HABP4, HACE1, HAPLN3, HAUS3, HAVCR1, HAVCR2, HBS1L, HCST, HDAC4, HDAC7, HDGFL3, HDX, HEATR5A, HELB, HEMGN, HERC5, HERC6, HES6, HIF1A, HIP1R, HIVEP1, HLA-B, HLA-DMA, HLA-DMB, HLA-DQB1, HLA-DRB5, HLA-F, HM13, HMCES, HMGB2, HNRNPA0, HNRNPF, HNRNPH2, HNRNPU, HOMER1, HOPX, HPCAL4, HPGD, HPRT1, HPSE, HS1BP3, HSBP1L1, HSH2D, HSPA1B, HSPB1, HVCN1, HYCC1, HYI, ICAM1, ICOSLG, ID2, ID3, IDH1, IDH2, IDH3A, IDS, IER3, IFFO2, IFI16, IFI30, IFI35, IFI44, IFI44L, IFI6, IFIH1, IFIT1, IFIT2, IFIT3, IFIT5, IFITM1, IFITM2, IFITM3, IFNAR2, IFNGR1, IFNGR2, IFT38, IFT57, IGF1R, IGF2R, IGFBP4, IGSF22, IKBKE, IKZF2, IKZF4, IL10, IL15RA, IL16, IL17RA, IL18R1, IL23A, IL24, IL27RA, IL2RA, IL32, IL4R, IL6R, IL6ST, IL7R, IMPDH1, INAFM1, ING2, ING5, INPP4B, INSIG1, INSR, INTS12, IPCEF1, IPPK, IRAG2, IRF1, IRF2, IRF2BP2, IRF4, IRF7, IRF8, IRF9, IRGM, IRGQ, IRS1, IRS2, ISG15, ISG20, ITGA5, ITGA6, ITGAL, ITGB2, ITGB7, ITK, ITM2A, ITM2C, ITPKB, JAK2, JAK3, JAML, KARS1, KBTBD2, KBTBD8, KCNA3, KCNMB4, KCNN4, KDM5B, KDSR, KIAA0040, KIAA0513, KIAA1671, KICS2, KLF13, KLF3, KLF5, KLF6, KLF7, KLHL15, KLHL21, KLHL24, KLHL3, KLHL42, KLRG1, KLRK1, KMT2A, KPNB1, KYAT1, KYAT3, L3MBTL3, LACTB, LAG3, LAIR1, LAIR2, LAMP3, LANCL1, LAP3, LAPTM5, LAT, LAYN, LBH, LBR, LDHA, LDLRAP1, LFNG, LGALS1, LGALS3BP, LGALS8, LGALS9, LGMN, LIG1, LIMA1, LIME1, LIMK2, LIMS1, LIMS2, LINS1, LIPA, LITAF, LMLN, LMNB1, LMO4, LNPEP, LOC728392, LONRF1, LPAR6, LPCAT2, LPIN1, LPIN2, LPXN, LRATD2, LRRC2, LRRC37B, LRRC8A, LRRN3, LRTOMT, LSP1, LTA, LTB, LY6E, LY86, LY9, LY96, LYPD3, LYRM1, LYSMD2, MACIR, MAD1L1, MAD2L1BP, MAD2L2, MAF, MAGEH1, MANEA, MANSC1, MAP2K1, MAP2K4, MAP2K6, MAP3K12, MAP3K8, MAP4K2, MAP6D1, MAP7, MAP7D1, MAPK3, MARCKSL1, MARF1, MAST4, MASTL, MAZ, MB21D2, MBNL2, MCCC1, MCL1, MCM3, MCTP1, MCTP2, MCU, MDFIC, ME2, ME3, MED15, MEI1, MEST, METRN, METTL1, METTL4, MFSD11, MGAT1, MGAT5, MICA, MICB, MID2, MIDEAS, MIER1, MKNK2, MLKL, MLLT11, MMAA, MMD, MOAP1, MOB3A, MOB3C, MORC2, MORC3, MOSPD2, MOV10, MPP1, MPP7, MPZL1, MPZL3, MRGBP, MRPL2, MRPS34, MRPS6, MSANTD4, MSL1, MSMO1, MT2A, MTCL3, MTFP1, MTFR2, MTHFD2, MTM1, MTMR2, MVP, MX1, MX2, MXD1, MXD3, MXD4, MXI1, MYADM, MYB, MYC, MYCBP2, MYD88, MYO18A, MYO1C, MYO5C, MYOM2, MZF1, N4BP1, N4BP2, NAA25, NAB2, NABP1, NADK, NAGA, NAMPT, NANOG, NAP1L2, NAPA, NARF, NBEAL1, NBN, NBPF3, NBPF9, NCALD, NCF1, NCK2, NCKAP1, NCOA2, NCOA3, NCOA7, NCR3, NCR3LG1, NDC80, NDFIP2, NDRG1, NDRG2, NDUFA9, NEDD1, NELL2, NET1, NEURL1, NEXN, NFIA, NFIL3, NFKBIZ, NHEJ1, NHERF1, NIN, NINJ1, NINJ2, NISCH, NKD1, NKG7, NKX3-1, NLN, NLRC3, NLRC5, NLRP3, NME4, NMI, NOD1, NOL4L, NOP53, NOTCH1, NPC1, NPHP3, NQO1, NR3C1, NR4A2, NRBP1, NRCAM, NRDC, NRIP1, NSUN5, NT5C3A, NTAQ1, NTPCR, NUB1, NUCB1, NUCB2, NUDCD1, NUP160, NUP210, NUP42, NXT2, OAS1, OAS2, OAS3, OASL, OIP5, OLFM2, OPN3, OR52N4, ORAI2, ORAI3, OSBPL2, OSBPL3, OSM, OSTF1, OXCT1, P2RY10, P2RY8, PABIR3, PABPC1, PACSIN2, PAFAH2, PAG1, PAICS, PALLD, PALM2AKAP2, PALS1, PAM, PANK1, PAQR8, PARP10, PARP11, PARP12, PARP14, PARP15, PARP8, PARP9, PASK, PBX3, PBX4, PBXIP1, PCDH9, PCED1A, PCED1B, PCGF5, PCK2, PCLAF, PCSK5, PCYOX1, PDCD4, PDCL, PDE3B, PDE4B, PDE4DIP, PDE5A, PDE7A, PDE7B, PDGFB, PDK1, PDSS1, PDXP, PEAK1, PECR, PER1, PEX11A, PFKFB3, PFKL, PFKM, PFKP, PGAP1, PGBD2, PGBD3, PGGHG, PGM2L1, PHC1, PHF11, PHF2, PHLDA1, PHLDA2, PHLPP1, PI4K2B, PIGW, PIGX, PIK3CD, PIK3CG, PIM1, PIM2, PINK1, PIP4K2B, PIP5K1B, PITPNB, PITPNC1, PITRM1, PKIA, PKIG, PLAC8, PLAG1, PLAUR, PLCL1, PLEC, PLEKHA1, PLEKHA2, PLEKHF1, PLEKHO1, PLIN2, PLLP, PLP2, PLPP1, PLSCR1, PLXDC1, PLXNA3, PLXNC1, PMAIP1, PMF1, PML, PNKD, PNPLA8, PNPT1, PODXL2, POFUT4, POGLUT3, POLR3G, POLR3H, PORCN, POU2AF1, POU2F2, POU6F1, PPA1, PPFIBP1, PPM1K, PPM1M, PPM1N, PPP1CA, PPP1R13B, PPP1R14B, PPP1R15A, PPP1R2, PPP1R3B, PPP2R1B, PPP2R2A, PPP2R5A, PPP3CA, PRAG1, PRCP, PRDM1, PRDM4, PRDX4, PRDX5, PREX1, PRG4, PRKAG2, PRKCA, PRKCB, PRKD2, PRKD3, PRMT2IP, PRMT3, PRNP, PRPF3, PRPS2, PRR5, PRR7, PSAT1, PSMA2, PSMA3, PSMA4, PSMA5, PSMA6, PSMB10, PSMB8, PSMB9, PSMC3IP, PSME1, PSME2, PSTPIP1, PSTPIP2, PTGER2, PTGIR, PTGR3, PTP4A3, PTPN1, PTPN20, PTPN22, PTPN7, PTPN9, PTPRK, PTPRN2, PTPRO, PUM3, PUS3, PUS7, PYCARD, QSER1, RAB11A, RAB11FIP4, RAB24, RAB27A, RAB30, RAB33A, RAB34, RAB40B, RABEPK, RAD51AP1, RAI2, RALB, RAMP1, RAP1GDS1, RAPGEF2, RAPGEF6, RARG, RASA1, RASA3, RASGEF1B, RASGRP1, RASGRP3, RASSF2, RASSF3, RBCK1, RBFA, RBKS, RBM11, RBM7, RCAN1, RCN1, RCN2, RCSD1, REG4, REL, RETREG2, REV1, RFC2, RFESD, RFLNB, RGCC, RGL4, RGPD1, RGPD2, RGS1, RGS10, RGS14, RGS16, RGS19, RHBDD1, RHBDD2, RHEBL1, RHOF, RHOU, RIGI, RILPL2, RIMKLB, RIOX2, RIPK1, RIPK2, RLN1, RLN2, RMDN2, RMI2, RNASE6, RNF115, RNF125, RNF144B, RNF157, RNF166, RNF168, RNF19A, RNF213, RNF44, RNPEPL1, RP2, RPL13A, RPL36A-HNRNPH2, RPS6KA2, RPS6KA5, RRAS, RSAD2, RSPH3, RTKN2, RTL8C, RTP4, RUNX2, RWDD2A, S100A10, S100A11, S100A4, S100A6, SACM1L, SAMD9, SAMD9L, SAMHD1, SAMSN1, SANBR, SASH3, SAT1, SBNO2, SCAMP1, SCARB2, SCLT1, SCLY, SCNM1, SCO2, SCPEP1, SCYL3, SDCBP2, SEC14L2, SEC24D, SEC61A2, SELENOI, SELENOM, SELENON, SELL, SEMA4B, SERPINB1, SERPINB6, SERPINB9, SERPINE2, SERPINI1, SESN1, SESN3, SGK1, SGTB, SH2D3C, SH2D4A, SH3BGRL3, SH3BP5, SH3KBP1, SH3PXD2A, SH3RF3, SHFL, SHISA2, SHISA9, SIDT1, SIGIRR, SIMC1, SIPA1, SIRPG, SIT1, SKAP1, SKI, SKP2, SLA2, SLAMF1, SLAMF6, SLAMF7, SLC15A3, SLC16A10, SLC18B1, SLC25A12, SLC25A28, SLC25A4, SLC25A42, SLC25A53, SLC26A4, SLC2A1, SLC2A3, SLC35C1, SLC35E2B, SLC35E3, SLC37A3, SLC38A5, SLC39A4, SLC39A8, SLC40A1, SLC5A3, SLC71A1, SLC7A5, SLC9A7, SLCO3A1, SLFN11, SLFN12, SLFN13, SLFN5, SMAD3, SMAD7, SMARCD3, SMCHD1, SMCO4, SMG5, SMIM14, SMKR1, SMPD1, SNRK, SNTB1, SNTB2, SNX10, SNX11, SNX14, SNX30, SNX6, SNX9, SOBP, SOCS1, SOCS2, SOCS3, SOD2, SORL1, SOS1, SOX4, SP100, SP110, SP140, SP140L, SPAG1, SPATA13, SPATS2L, SPECC1, SPINT2, SPOCK2, SPRY1, SPRYD4, SPSB1, SPTBN1, SPTLC2, SPTLC3, SQOR, SRBD1, SRD5A3, SRM, SS18L1, SSBP2, SSBP3, ST3GAL1, ST3GAL6, ST8SIA4, STAG3, STAMBPL1, STAP1, STARD10, STARD4, STARD5, STAT1, STAT2, STAT3, STAT4, STAT5A, STIMATE, STIMATE-MUSTN1, STING1, STK17B, STK3, STK39, STMN1, STMN3, STOM, STRBP, STRIP2, STS, STX11, STX12, STX17, SUB1, SUMO3, SUN2, SUPT3H, SUSD4, SUV39H2, SWAP70, SYCP2, SYNE1, SYNE2, SYNE3, SYNGR1, SYNJ2BP-COX16, SYTL1, SYTL3, TAF1B, TAF4B, TAF5L, TAF9B, TAGAP, TAGLN2, TAP1, TAP2, TAPBP, TAPBPL, TARBP1, TARP, TARS1, TASL, TBC1D1, TBC1D10C, TBC1D20, TBCD, TBL1X, TCAF2, TCEA3, TCEANC2, TCF20, TCF7, TCP11L2, TDRD7, TEC, TECPR1, TEF, TENM1, TENT5A, TENT5C, TESK2, TESMIN, TET1, TET3, TEX2, TFG, TFRC, TGFBR1, THEMIS, THRA, TIA1, TIFA, TIMD4, TIMP1, TINF2, TIPE1, TIPE2, TIPE3, TIPIN, TJP2, TKTL1, TLE4, TLR1, TLR5, TLR7, TM9SF1, TM9SF2, TMBIM1, TMC8, TMEM107, TMEM120A, TMEM123, TMEM126B, TMEM140, TMEM14A, TMEM154, TMEM160, TMEM185B, TMEM187, TMEM204, TMEM229B, TMEM256, TMEM263, TMEM45B, TMEM53, TMEM62, TMEM63A, TMEM70, TMEM71, TMEM9, TMOD1, TMSB10, TMX1, TMX2, TNFAIP1, TNFAIP3, TNFRSF10D, TNFRSF1A, TNFRSF1B, TNFRSF4, TNFRSF9, TNFSF10, TNFSF12, TNFSF13, TNFSF13B, TNFSF15, TNFSF4, TNFSF8, TNIP3, TNRC6B, TNRC6C, TOB1, TOP2A, TOP2B, TOPORS, TOX, TP53, TP53INP1, TPRG1, TPRG1L, TPST1, TPST2, TRADD, TRAF3IP3, TRAF5, TRAFD1, TRAM1, TRANK1, TRAPPC6A, TREML2, TREX1, TRIB2, TRIM14, TRIM21, TRIM22, TRIM25, TRIM26, TRIM34, TRIM38, TRIM44, TRIM5, TRIM52, TRIM8, TRIP13, TRIP6, TSC2, TSC22D1, TSC22D3, TSEN54, TSHZ2, TSPAN33, TSPYL2, TTC38, TTC39B, TTC39C, TTC9, TTN, TUBA4A, TWSG1, TXK, TYMP, U2AF1L4, UBALD2, UBE2D1, UBE2E2, UBE2F, UBE2J1, UBE2L6, UBL3, UBL4A, UBQLN2, UBTF, UBXN2A, UBXN8, UCHL3, UCP2, UGCG, UGP2, UNC13D, UNC93B1, UNG, USP15, USP18, USP42, UTP4, VAMP1, VAT1, VAV3, VDR, VEGFB, VGLL4, VIM, VIPR1, VPS13D, VSIG1, VSIR, VWA5A, WARS1, WARS2, WASHC4, WDFY1, WDHD1, WDR12, WDR3, WDR37, WDR4, WDR54, WHAMM, WIPI1, WNT10A, WSB2, WWC1, WWC2, XAF1, XBP1, XRCC1, XRN1, XRN2, YARS1, YEATS2, YIPF1, YPEL1, YPEL2, YPEL3, YPEL5, ZBP1, ZBTB18, ZBTB38, ZBTB4, ZC3H6, ZCCHC2, ZDBF2, ZDHHC7, ZDHHC9, ZER1, ZFP14, ZFP36, ZFP36L2, ZFP69, ZKSCAN3, ZMAT3, ZMPSTE24, ZNF101, ZNF107, ZNF135, ZNF175, ZNF182, ZNF19, ZNF20, ZNF200, ZNF215, ZNF217, ZNF239, ZNF248, ZNF267, ZNF276, ZNF318, ZNF395, ZNF440, ZNF443, ZNF470, ZNF483, ZNF540, ZNF547, ZNF549, ZNF563, ZNF589, ZNF607, ZNF609, ZNF614, ZNF620, ZNF672, ZNF682, ZNF711, ZNF746, ZNF75D, ZNF763, ZNF791, ZNF8, ZNF821, ZNF823, ZNF827, ZNF841, ZNF844, ZNF880, ZNFX1, ZNRF1, ZNRF2, ZSCAN22, ZSWIM5, ZXDC
Column: NIHMS1777806-supplement-Source_Data_Extended_Data_Fig__4.xlsx-Extended_Data_4b-CD4

Genes (1496): A1BG, AAMDC, ABCD2, ABCD4, ABHD14A, ABHD4, ABHD5, ABHD6, ABI3, ABTB1, ACO1, ACOT7, ACOT8, ACOT9, ACP2, ACP6, ACSS2, ACTN1, ACTR3, ADA, ADAR, ADCY7, ADORA2A, ADTRP, AEN, AFF1, AFF3, AGPAT1, AGPAT2, AHCYL2, AHNAK, AHR, AIDA, AIMP2, AK5, AKAP8L, AKR1C3, AKR7A2, AKTIP, ALAD, ALDH6A1, ALDOC, ALPK1, AMIGO1, AMPD2, AMPD3, ANKFY1, ANKMY2, ANKRD39, ANKRD55, ANKZF1, ANO10, ANP32A, ANTKMT, ANXA2, ANXA2R, ANXA6, AOAH, AP1AR, APAF1, APBB1, APBB1IP, APOBEC3F, APOL1, APOL2, APOL3, APOL6, APOO, APPL2, AQP3, AREG, ARHGAP11A, ARHGAP12, ARHGAP21, ARHGAP25, ARHGAP30, ARHGAP45, ARHGAP9, ARHGEF18, ARHGEF2, ARHGEF3, ARHGEF39, ARHGEF7, ARID4A, ARID5A, ARID5B, ARK2N, ARL13B, ARL2BP, ARL3, ARL6IP5, ARL6IP6, ARRB1, ARRDC2, ASB13, ASB7, ASF1B, ASL, ASNS, ATG4D, ATG9B, ATL1, ATM, ATP23, ATP2B4, ATP5IF1, ATP6V0A1, ATP6V0E2, ATP8A2, ATXN7L1, AVPI1, AZI2, B3GALT4, B4GALT1, B4GALT4, BAG1, BAG3, BAK1, BARD1, BATF, BAZ1A, BBS2, BCAS4, BCL11B, BCL2A1, BCL2L11, BCL3, BCL6, BCL9L, BEX3, BHLHE40, BIN1, BIRC2, BIVM, BLM, BLMH, BLZF1, BMERB1, BNIP1, BNIP3L, BOP1, BPGM, BRCA2, BST2, BTBD3, BTLA, BYSL, BZW2, C10orf88, C12orf57, C12orf75, C16orf54, C1GALT1, C1QBP, C1orf198, C1orf56, C3AR1, C3orf52, C4orf33, C5orf34, C8orf58, CABIN1, CAD, CALCOCO1, CALCOCO2, CALHM2, CAMK1D, CAMK2D, CAMKK2, CAPG, CARD11, CARD16, CARD19, CARHSP1, CARNS1, CASP1, CASP10, CASP3, CASP4, CASP6, CASP7, CAST, CASTOR1, CAT, CBR3, CBX7, CCDC107, CCDC146, CCDC167, CCDC191, CCDC28B, CCDC57, CCDC69, CCDC77, CCDC85B, CCDC86, CCDC9, CCL3, CCL4, CCM2, CCND2, CCNL1, CCPG1, CCR7, CCZ1, CCZ1B, CD109, CD164, CD200R1, CD248, CD27, CD28, CD2AP, CD38, CD3D, CD3G, CD47, CD5, CD52, CD53, CD58, CD69, CD79A, CD84, CD9, CDADC1, CDC25B, CDC34, CDC7, CDC73, CDCA7L, CDK17, CDK19, CDK2AP2, CDK5, CDK5R1, CDKL1, CDKN1B, CDKN2C, CELF2, CEMIP2, CENPK, CEP162, CEP19, CEP68, CERK, CFL2, CHD7, CHI3L2, CHML, CHMP5, CHMP7, CHRNA5, CHRNB1, CHST12, CHSY1, CIDEB, CISD3, CISH, CKAP4, CKLF, CLEC2B, CLIC1, CLIC3, CLMB, CLPP, CMTM7, CMTM8, CMTR1, CNDP2, CNN2, CNP, CNPY4, COA6, COG1, COPRS, CORO1B, COTL1, CPNE2, CR2, CREBL2, CREBRF, CRIP1, CRTAM, CRYZ, CSGALNACT1, CSTF2T, CTBS, CTDSP1, CTDSP2, CTLA4, CTPS1, CTSD, CTSF, CTSS, CXCR3, CXorf65, CYBC1, CYCS, CYLD, CYP2J2, CYREN, CYTH4, CYTIP, DAGLB, DALRD3, DAPP1, DBP, DCLRE1A, DCTPP1, DCUN1D5, DDAH2, DDB2, DDIT4, DDRGK1, DDX10, DDX21, DDX3X, DDX60, DDX60L, DEGS1, DENND10, DENND1B, DENND1C, DENND4A, DENND5A, DEPDC7, DERA, DERL1, DESI1, DGCR6, DGLUCY, DHRS1, DHRS13, DHRS3, DHRS7, DHX58, DIXDC1, DMAC2L, DNAJA1, DNASE2, DNPEP, DNPH1, DOCK10, DORIP1, DPAGT1, DPEP2, DPM2, DPP4, DPYSL2, DRAM1, DRAP1, DRC4, DRC9, DTNBP1, DTX3L, DUSP1, DUSP2, DUSP5, DYNLT1, EBNA1BP2, ECE1, ECH1, ECI2, ECRG4, EDEM2, EEIG1, EHD1, EHD4, EHHADH, EIF2AK2, EIF2AK4, EIF2S2, EIF4A1, EIF4EBP1, ELAPOR1, ELF4, ELK4, ELL3, ELMO2, ELOVL5, EMC2, EMP3, ENDOD1, ENO1, ENO2, ENPP2, ENTPD1, EOLA2, EPHX2, EPSTI1, ERAP2, ERCC6, ERGIC1, ERP27, ESYT1, ETHE1, ETS2, ETV6, EXD2, F5, FAAH2, FABP5, FAM110A, FAM184A, FAM185A, FAM217B, FAM241A, FAM50B, FAM78A, FAM89A, FAM89B, FAM8A1, FARSB, FAS, FBP1, FBXO32, FBXO6, FBXW8, FCER1G, FCGRT, FCHSD2, FCMR, FEM1C, FERMT3, FERRY3, FGD3, FGFBP2, FGFR1OP2, FHL3, FKBP11, FLI1, FLNA, FLNB, FLOT1, FLOT2, FMC1-LUC7L2, FMNL1, FMR1, FNDC3A, FNIP1, FOCAD, FPGT, FRMD6, FURIN, FXYD2, FXYD5, FZD3, FZD6, GADD45B, GAL3ST4, GALK1, GALM, GALNT2, GBP1, GBP2, GBP3, GBP4, GBP5, GCA, GCH1, GCHFR, GCNA, GFI1, GIMAP4, GIMAP6, GLB1, GLIPR1, GLRX, GNB4, GNB5, GNG10, GNL1, GPATCH11, GPATCH4, GPBP1, GPR137B, GPR146, GPR155, GPR160, GPR171, GPR18, GPR180, GPR183, GPRIN3, GPX4, GRAMD1A, GRAMD2B, GRAP, GRK6, GRPEL1, GRPEL2, GSDMB, GSDMD, GSE1, GSTM2, GTPBP1, GTPBP2, GUCD1, GZMB, GZMH, GZMK, H2AC18, H2AC19, H2BC21, H3-5, HABP4, HAGHL, HAPLN3, HAVCR2, HDAC5, HELB, HEMGN, HERC3, HERC5, HERC6, HEXD, HIF1A, HIPK3, HIVEP1, HK2, HLA-DMA, HLA-DPB1, HLTF, HM13, HMGB2, HMGN3, HMGN5, HNRNPF, HNRNPH2, HOPX, HPCAL4, HPGD, HRH2, HSBP1L1, HSD17B11, HSH2D, HSP90AB1, HVCN1, HYCC1, HYPK, ICOS, ICOSLG, ID2, ID3, IDE, IDH1, IDH2, IDH3A, IDI1, IDS, IER3, IER5, IFFO2, IFI16, IFI35, IFI44, IFI44L, IFI6, IFIH1, IFIT1, IFIT2, IFIT3, IFIT5, IFITM1, IFITM2, IFITM3, IFNAR2, IFNG, IFNGR2, IFRD2, IFT172, IFT80, IFT88, IGFLR1, IGIP, IKBKE, IKZF1, IL10RB, IL15, IL15RA, IL16, IL17RA, IL1RAP, IL23A, IL27RA, IL2RB, IL4R, IL6ST, ILK, ING1, ING4, INPP4B, INPP5B, IPCEF1, IPO4, IPPK, IRAG2, IRF1, IRF2, IRF4, IRF7, IRF9, IRS1, ISG15, ISG20, ISOC2, ITGA5, ITGA6, ITGAL, ITGB2, ITGB7, ITK, ITM2A, ITM2C, ITPK1, ITPKB, ITSN1, JAK2, JAM3, JAML, KARS1, KBTBD2, KBTBD3, KBTBD8, KCNA3, KCNN4, KCTD12, KDM7A, KDM8, KDSR, KIAA0040, KIAA1671, KICS2, KIF27, KIF5C, KIFBP, KLF10, KLF11, KLF13, KLF3, KLF7, KLHL15, KLHL18, KLHL24, KLHL3, KLHL8, KLRC4, KLRC4-KLRK1, KLRG1, KPNB1, L3HYPDH, L3MBTL3, LACTB, LAG3, LAIR1, LAMP3, LAP3, LAPTM5, LARP1, LASP1, LAT, LBH, LCK, LCP2, LDLRAD4, LDLRAP1, LDOC1, LEKR1, LFNG, LGALS1, LGALS3BP, LGALS8, LGALS9, LGMN, LIME1, LIMK1, LIMS2, LINS1, LIPA, LITAF, LLGL2, LMBR1, LMNB2, LMO4, LNPEP, LOC728392, LPAR2, LPAR5, LPAR6, LPCAT4, LPIN2, LRATD2, LRP8, LRRC23, LRRC8A, LRRC8D, LSP1, LTA, LTB, LXN, LY6E, LY6G5C, LY9, LY96, LYAR, LYPD3, LYRM4, LYRM9, LYSMD2, MAD1L1, MAD2L2, MAFF, MAGEF1, MAGOHB, MAN1A1, MANBA, MAP2K3, MAP3K2, MAP3K20, MAP3K5, MAP3K8, MAP4K1, MAP4K2, MAP7D1, MAST4, MASTL, MAT2A, MB21D2, MBNL2, MCL1, MCOLN2, ME2, MEI1, MEPCE, METTL1, MFNG, MFSD11, MGAT5, MGST3, MICB, MID1IP1, MIEF1, MIER1, MIMS2, MKNK2, MLKL, MLLT1, MLLT11, MLLT6, MMD, MOB3A, MORC3, MOV10, MPP7, MPPE1, MRPS6, MRTFA, MSANTD3, MSL3, MT1F, MT2A, MTHFD1L, MTHFD2, MTNAP1, MX1, MX2, MXRA7, MYB, MYC, MYD88, N4BP1, N4BP2, N4BP3, NAA25, NAALADL1, NABP1, NADK, NADSYN1, NAMPT, NANS, NAP1L3, NAPA, NARF, NBPF1, NCK2, NCOA3, NCOA7, NDC80, NDRG3, NDUFA9, NEK8, NELL2, NET1, NFE2L2, NFE2L3, NFIL3, NFKBIE, NFKBIZ, NINJ1, NKG7, NKX3-1, NLN, NLRC3, NLRP1, NLRP3, NME1, NME1-NME2, NME2, NME3, NME4, NMI, NMT2, NOL4L, NOL6, NOLC1, NOP16, NOPCHAP1, NOTCH1, NPEPL1, NQO1, NR4A2, NRBP1, NRCAM, NSD3, NSF, NSG1, NT5C3A, NT5DC3, NTAQ1, NUB1, NUCB1, NUDCD1, NUDT16L1, NUP107, NUS1, NXT2, OAS1, OAS2, OAS3, OASL, OGA, OGFOD3, OGFR, OLFM2, OPN3, ORAI2, ORAI3, OXR1, OXSR1, P2RY8, P4HA1, P4HTM, PABIR3, PACSIN2, PAFAH2, PAICS, PALB2, PAM16, PANX1, PARD6A, PARP10, PARP11, PARP12, PARP14, PARP15, PARP8, PARP9, PASK, PBX4, PBXIP1, PCED1B, PCGF5, PCYOX1, PDCD4, PDCL, PDE4B, PDE4DIP, PDE7A, PDE9A, PDF, PDK1, PDK2, PDXP, PECAM1, PEMT, PFKP, PGAM5, PGAP1, PGM2L1, PGS1, PHACTR2, PHF10, PHF11, PHF21A, PHF23, PHGDH, PHPT1, PI4K2B, PIGK, PIGS, PIGV, PIGW, PIK3AP1, PIK3IP1, PIK3R5, PIM1, PIM2, PINX1, PIP4K2A, PIP4P2, PITPNB, PJA2, PKIA, PKIG, PLAC8, PLAG1, PLAUR, PLBD1, PLCD1, PLD6, PLEC, PLEK, PLEKHA2, PLEKHB1, PLEKHF1, PLEKHH2, PLEKHO1, PLLP, PLP2, PLPP1, PLPP6, PLSCR1, PMAIP1, PMF1, PML, PNKD, PNO1, PNPLA8, PNPT1, POFUT3, POLR1A, POLR3A, POLR3G, POLR3H, POU2F2, PPA1, PPFIBP1, PPM1K, PPM1M, PPP1CA, PPP1R14B, PPP1R18, PPP1R3B, PPP2R1B, PPP2R2A, PPT2, PRCP, PRDX4, PRF1, PRKACB, PRKAG2, PRKCB, PRKCI, PRKD2, PRKX, PRMT3, PRNP, PRPS2, PRR5, PRR7, PRRC2B, PRXL2B, PSAT1, PSMA2, PSMA3, PSMA4, PSMA5, PSMA6, PSMB10, PSMB8, PSMB9, PSME1, PSME2, PSTPIP1, PTDSS2, PTGER4, PTGR3, PTPN1, PTPN12, PTRH2, PUM3, PUS3, PUS7, PXYLP1, PYCARD, PYCR3, PYGB, QKI, RAB11A, RAB24, RAB27A, RAB33A, RAB36, RAB37, RAD54B, RALB, RAPGEF6, RARA, RARG, RASA1, RASGEF1B, RASGRP1, RASGRP2, RASGRP3, RASSF2, RASSF3, RASSF7, RBCK1, RBL1, RBL2, RBM11, RBM38, RBM7, RC3H2, RCCD1, RCL1, RCN1, RCSD1, RDH14, REG4, RETREG2, RFLNB, RGCC, RGL4, RGS1, RGS10, RGS14, RGS19, RGS2, RHBDD1, RHEBL1, RHOF, RHOG, RIGI, RILPL2, RIN3, RIPK1, RIPK2, RLN2, RMDN2, RMI2, RNASEH2B, RNF113A, RNF125, RNF130, RNF144A, RNF144B, RNF149, RNF157, RNF166, RNF213, RP2, RPF2, RPL36A-HNRNPH2, RPS6KA1, RPS6KA5, RRAS, RRAS2, RRM2B, RSAD2, RTL10, RTL8A, RTL8C, RTN4R, RTP4, RWDD2A, S100A10, S100A11, S100A4, S100A6, S1PR1, S1PR4, SACS, SAMD9, SAMD9L, SAMHD1, SASH3, SAT1, SBK1, SBNO2, SCARB2, SCLT1, SCO2, SCPEP1, SCRN1, SCYL3, SEC14L2, SELENOI, SELENOM, SELL, SELPLG, SEPHS2, SERPINB1, SERPINB6, SERPINB9, SERPINE2, SERPINF1, SERTAD2, SESN1, SESN3, SFXN3, SFXN4, SGK1, SH2D1A, SH2D3C, SH3BGRL2, SH3BGRL3, SH3KBP1, SHFL, SHISA5, SIDT1, SIGIRR, SIPA1, SIRPG, SIT1, SKAP1, SLA2, SLAMF6, SLC16A1, SLC16A10, SLC18B1, SLC1A5, SLC25A12, SLC25A13, SLC25A28, SLC25A33, SLC25A43, SLC25A53, SLC2A13, SLC2A3, SLC35A5, SLC35D2, SLC37A1, SLC38A5, SLC38A9, SLC39A13, SLC39A14, SLC3A2, SLC40A1, SLC46A3, SLC5A3, SLC71A1, SLC7A1, SLC7A11, SLC9B2, SLFN11, SLFN13, SLFN5, SMAD7, SMCHD1, SMIM14, SMKR1, SMPD1, SMURF2, SMYD2, SMYD4, SNRPF, SNTB1, SNTB2, SNX10, SNX30, SNX6, SOCS1, SOCS2, SOD2, SORBS3, SORD, SORL1, SP100, SP110, SP140, SP140L, SPAG5, SPATA6, SPATA7, SPATC1L, SPATS2L, SPICE1, SPINK2, SPOCK2, SPRY1, SPRYD4, SPTBN1, SPTLC2, SQOR, SRM, SS18, SSBP2, SSBP3, ST3GAL5, ST6GALNAC6, ST7L, STAG3, STAMBPL1, STAP1, STARD10, STAT1, STAT2, STAT3, STAT4, STIMATE, STING1, STK10, STK17B, STK38, STK39, STMN1, STOM, STX10, STX11, STX12, STX17, STX6, STXBP1, SUMF1, SUN2, SUPT3H, SWAP70, SYNCRIP, SYNE1, SYNE2, SYNGR1, SYNJ2, SYTL1, SYTL2, SYTL3, TADA3, TAF4B, TAF5L, TAP1, TAP2, TAPBP, TARBP1, TARP, TARS1, TARS3, TASL, TBC1D1, TBC1D10A, TBC1D10C, TBL1X, TBXA2R, TC2N, TCAF2, TCAIM, TCEA3, TCF7, TCP11L2, TDRD7, TDRKH, TEC, TECPR1, TENT5A, TENT5C, TET1, TFCP2, TFRC, TGFBR1, THAP9, THEM4, THEMIS, THEMIS2, THRA, TIAM1, TIFA, TIMM44, TIMP1, TINF2, TIPE1, TIPE2, TIPIN, TLR7, TM7SF2, TM7SF3, TMA16, TMBIM1, TMC6, TMC8, TMEM107, TMEM120A, TMEM123, TMEM126B, TMEM140, TMEM14A, TMEM14C, TMEM154, TMEM185B, TMEM187, TMEM204, TMEM223, TMEM229B, TMEM243, TMEM25, TMEM263, TMEM62, TMEM63A, TMEM67, TMEM70, TMEM71, TMEM9, TMIGD2, TMLHE, TMX1, TMX4, TNF, TNFAIP3, TNFRSF10A, TNFRSF10D, TNFRSF1A, TNFSF10, TNFSF12, TNFSF13B, TNFSF8, TNFSF9, TNIP3, TNK2, TOB1, TOB2, TOP1, TOP2B, TPM1, TPM4, TPP1, TPST1, TPST2, TRADD, TRAF2, TRAF3, TRAF3IP2, TRAF3IP3, TRAFD1, TRAK2, TRANK1, TREX1, TRIB3, TRIM14, TRIM21, TRIM22, TRIM24, TRIM25, TRIM26, TRIM34, TRIM35, TRIM38, TRIM39, TRIM5, TRIM56, TRIM8, TSC2, TSC22D3, TSEN54, TSHZ1, TSLIG3C, TSPAN14, TSPAN33, TTC3, TTC39B, TTC9, TTLL1, TUBA1A, TUBA1C, TUBA4A, TXK, TXN, TYMP, UBALD2, UBASH3A, UBASH3B, UBE2E2, UBE2L6, UBE2W, UBL4A, UBN2, UBQLN2, UBTF, UBXN2A, UBXN8, UCHL3, UCP2, UGCG, UGP2, ULK4, UNC119, UNC119B, UNC13D, UNC93B1, UPP1, URB2, USP15, USP18, USP6NL, UTRN, VAMP1, VAT1, VIM, VIPR1, VMA22, VNN2, VPS16, VPS26C, VSIG1, VSIR, WARS1, WASF2, WDFY2, WDR12, WDR4, WDR43, WDR54, WDR74, WIPF1, WSB2, XAF1, XBP1, XPR1, XRN1, XRN2, XXYLT1, XYLT1, YARS1, YEATS2, YPEL2, YPEL3, YRDC, ZBED11, ZBTB1, ZBTB18, ZBTB25, ZBTB3, ZBTB38, ZBTB4, ZBTB40, ZBTB6, ZC3H12A, ZC3HAV1, ZCCHC12, ZCCHC14, ZCCHC18, ZCCHC2, ZDBF2, ZFP36L2, ZFP37, ZFTRAF1, ZFYVE21, ZFYVE26, ZMYND19, ZNF107, ZNF135, ZNF17, ZNF200, ZNF217, ZNF223, ZNF225, ZNF248, ZNF254, ZNF267, ZNF273, ZNF30, ZNF318, ZNF441, ZNF442, ZNF443, ZNF449, ZNF540, ZNF563, ZNF620, ZNF627, ZNF664, ZNF665, ZNF672, ZNF682, ZNF709, ZNF75D, ZNF786, ZNF792, ZNF799, ZNF821, ZNF850, ZNF93, ZNFX1, ZNG1E, ZNRF1, ZNRF2, ZSCAN16, ZSCAN18
Column: NIHMS1777806-supplement-Source_Data_Extended_Data_Fig__4.xlsx-Extended_Data_4b-CD8

Genes (16): BST2, CASP1, EIF2AK2, HERC5, IFI16, IFIH1, LAMP3, MX1, PHF11, SERPING1, SOCS3, SP100, STAT1, TAP1, TRIM38, UBE2L6
Column: NIHMS1777806-supplement-Source_Data_Extended_Data_Fig__6.xlsx-Extended_Data_6b-Unnamed_0

Genes (6): BTLA, CD160, HAVCR2, LAG3, PDCD1, TIGIT
Column: NIHMS1777806-supplement-Source_Data_Extended_Data_Fig__6.xlsx-Extended_Data_6c-Unnamed_0

Genes (12): BTLA, CD160, CD200, CD274, CTLA4, HAVCR2, LAG3, LAIR1, PDCD1, TIGIT, TNFRSF14, TNFRSF9
Column: NIHMS1777806-supplement-Source_Data_Fig__1.xlsx-Figure_1d-Figure_1d

Genes (48): AFF1, ARID5B, BATF, BATF3, BCL11B, BCL3, BHLHE40, CDKN1B, CHD4, DBP, DDIT3, DRAP1, ELF1, ETV6, ETV7, FLI1, HIF1A, HIVEP1, ID2, ID3, IRF1, IRF2, IRF4, IRF9, KDM5B, KLF13, KLF3, KLF5, MAZ, MYC, NFIL3, NFKBIZ, PML, RARG, SIPA1, SKI, STAT1, STAT2, STAT3, TBX21, TCF7, TET3, TRIM22, TRIM25, UBTF, XBP1, ZBTB18, ZNF614
Column: NIHMS1777806-supplement-Source_Data_Fig__4.xlsx-Figure_4b-Early_Down

Paper: PMC8989655 (part 2 of 3)
